Paper: PMC7673107
Source: Rummagene, which extracts columns of genes from supplementary tables. Genes are given as human symbols even where the study used another organism, and not in the table's order.

Column: v1.xml-Table_1-Gene
Genes (8): MITF FH VHL CDC73 MET PTEN FLCN BAP1
